Paper: PMC12707903
Source: Rummagene, which extracts columns of genes from supplementary tables. Genes are given as human symbols even where the study used another organism, and not in the table's order.

Column: v1.xml-Table_1-Gene_of_interested
Genes (10): KCNA3 HLA-A CACNA1S SLC7A4 CALCA CTLA4 IL1R1 TLR4 KLF7 PRSS1

Column: v1.xml-Table_2-Gene
Genes (20): FCRL3 KCNA3 FRMD4B MPPED2 MATN2 COL12A1 P2RX3 KLF7 TLR4 SH3GL2 CALCB FCGR2B PRSS1 TOP1 CTLA4 VPS13B SNCAIP CAMK2A NTRK3 IL1R1
